Paper: PMC2871677
Gene lists read by software from the paper's tables and supplementary files (Rummagene). Names were converted to human gene symbols, whatever the organism studied; row order is not kept.

Column: JBB2010-956897.nxml--Gene
Caption: from 22 to 27 kD and are encoded by at least 17 human genes (**Table 2**)  Chromosomal locations of the 24 members of the claudin gene family and examples of their tissue-specific gene expression in normal and neoplastic tissues. Homologues for all members of this family (except CLDN21) are also found in chimpanzee, mouse, dog, rat, chicken, and fishBreastNormalCLDN1CLDN2CLDN3CLDN4CLDN5CLDN6CLDN7CLDN8CLDN9CLDN10CLDN11CLDN12CLDN13*CLDN14CLDN15CLDN16CLDN17CLDN18CLDN19CLDN20CLDN21CLDN22CLDN23CLDN24
Genes (22): CLDN1, CLDN10, CLDN11, CLDN12, CLDN14, CLDN15, CLDN16, CLDN17, CLDN18, CLDN19, CLDN2, CLDN20, CLDN22, CLDN23, CLDN24, CLDN3, CLDN4, CLDN5, CLDN6, CLDN7, CLDN8, CLDN9
